Paper: PMC6647893
Gene lists read by software from the paper's tables and supplementary files (Rummagene). Names were converted to human gene symbols, whatever the organism studied; row order is not kept.

Column: Data_Sheet_1.docx-0-TAS2R; fphys-10-00861.nxml--Human
Caption: bitter components with specific TAS2R have been found. The primary data are shown in **Supplementary Table S1**  Click here for additional data file
Genes (25): TAS2R1, TAS2R10, TAS2R13, TAS2R14, TAS2R16, TAS2R19, TAS2R20, TAS2R3, TAS2R30, TAS2R31, TAS2R38, TAS2R39, TAS2R4, TAS2R40, TAS2R41, TAS2R42, TAS2R43, TAS2R45, TAS2R46, TAS2R5, TAS2R50, TAS2R60, TAS2R7, TAS2R8, TAS2R9
